Gene lists read by software from the paper's tables and supplementary files (Rummagene). Names were converted to human gene symbols, whatever the organism studied; row order is not kept.

Genes (11): MX2, ALOX5, FGFR3, CCL24, C2, IFIT3, IL11, DEFA1, PTGIR, IL12B, CCL11
Column: ehi-suppl.4-2015-015.nxml--GENE_NAME
Caption: differential expression in response to at least one of the conditions (Fig. 5 and **Table 3**)  Differentially expressed genes in response to air toxics exposuresALOX5C2CCL11CCL24DEFA1FGFR3IFIT3IL11IL12BMX2PTGIR

Paper: PMC4760675
